Paper: PMC6599678
Source: Rummagene, which extracts columns of genes from supplementary tables. Genes are given as human symbols even where the study used another organism, and not in the table's order.

Column: v1.xml-TABLE_2-Gene_name
Genes (27): ACOT7, ASCC1, B4GALT7, CFL1, DNAH17, DST, EPX, ERICH5, FADD, FAM53B, FAM81B, IL5RA, KCNH2, METRNL, MFHAS1, MITF, NCOR2, NHLRC4, PCYT1A, PMP22, PTGDR2, SCOC, SEC14L1, SEC16B, TEX30, WEE1, ZFPM1

Column: v1.xml-TABLE_3-Genes_from_our_study_involved_in_each_term
Genes (10): ACOT7, B4GALT7, FADD, IL5RA, KCNH2, NCOR2, PCYT1A, PTGDR2, SEC14L1, ZFPM1
